Paper: PMC11981794
Gene lists read by software from the paper's tables and supplementary files (Rummagene). Names were converted to human gene symbols, whatever the organism studied; row order is not kept.

Column: v1.xml-Table_3-Gene
Genes (5): MLH3, PRKDC, SETMAR, SPIDR, TDG

Column: v1.xml-Table_4-Gene
Genes (14): BARD1, DCLRE1C, ERCC8, FANCF, FANCG, MLH3, PDS5B, PRKDC, RAD23B, RAD51, RECQL, SETMAR, SPIDR, TDG
